Paper: PMC5973828 (part 2 of 2)
Source: Rummagene, which extracts columns of genes from supplementary tables. Genes are given as human symbols even where the study used another organism, and not in the table's order.

Column: elife-34655-data1.xlsx-PIC_3_donors-ensembl_accession
Caption: can be found as a source data file linked to this manuscript (Integration Sites **Source data 1**)  Integration Sites - Source Data: List of integration sites for each donor and each population
Genes (557): BLMH, TYK2, MYADM, INPP4B, UBR2, PBX3, UBAP2L, PMPCB, DAZAP1, MTMR3, NUP153, PSPC1, ZNF655, ZNF609, NEK7, PTP4A2, ARID4A, MTOR, ZFAND3, IKZF1, HNRNPLL, NFAT5, ZMYM4, EYA3, MGMT, NPLOC4, PACSIN2, TXNDC11, ICE2, ATG5, ILRUN, FNBP1, SNX27, XRCC5, MBIP, CHD4, TKT, RNF144B, LRRC1, LITAF, SFI1, SPATA6, IREB2, RICTOR, CD96, TRIP12, PHF21A, SF3B3, FAM177A1, ZZEF1, PRPF8, ARID5B, STIM2, ASXL2, AKR1D1, ZNF34, KAT7, TRAPPC12, PARP8, SUMF1, KPNB1, TRAF2, C5orf22, TNRC6B, XYLT1, MRPS18B, MAGI2, TBC1D22B, USPL1, AP3B1, PRKG2, STK26, IL21R, ANKRD46, STAT3, PPP6R2, APBA1, PRPF3, PSMD1, POLD3, CGAS, NOSIP, EEF2, SLC9A5, GLE1, SEPTIN9, SLC38A6, DRG1, COPS3, NFXL1, ATXN10, VPS50, NAA15, ADD1, AP3S2, GRM5, CRAMP1, CLK4, N4BP1, MTRR, VPS13D, ABR, NCOA1, ACAP2, GID8, NDC1, QTGAL, DGKH, ECI1, PHF11, ANXA2, IL40, MRNIP, CREBBP, PARP11, BTBD1, ASH1L, WASF2, CARS2, CYP3A7, IL5RA, JAZF1, TOX, DLG2, MACF1, SAG, ZNF583, NGDN, PAM, CYTH1, R3HDM1, ZNF341, ZNF529, SYTL3, SPG7, MGST2, AGFG1, PARN, N4BP2L2, RPAP3, RABL6, CANX, STAG3, PSMB9, POLD1, CPLX2, PARP15, RBM39, TMBIM6, PAPOLA, ZNF559, ANKRD11, UBR5, LSM4, PHF12, RANBP10, ITPKC, TCF25, GRK6, SMARCA4, MYO1B, CAMSAP1, P4HA1, KDM5A, DENND4B, PMAIP1, COP1, GTF2F2, PA2G4, SEC63, CNOT2, TP53BP1, ETFA, FOXO3, SLC38A10, PLXNA3, POLRMT, PRPF39, PACS1, MATR3, ANP32B, RBM14, CEACAM21, STAP1, MRPL33, KCNQ5, FAM9C, RPS19, DIS3L2, TMEM135, TAOK1, GRIN3A, NFKBID, SLC9A9, CEP95, SPPL3, AXIN1, RTTN, TALDO1, UVRAG, RPTOR, XPO4, RNF19A, KIF22, C19orf25, CNEP1R1, MAPK8, RECK, PARVB, ANKS4B, NDFIP2, MS4A14, KCMF1, ZNF506, RABGAP1L, ATP10A, RELB, FMNL3, CYP4X1, HNRNPH1, ANLN, KCNU1, SFMBT2, SZT2, GRIA1, TMEM132D, DIP2B, PCMTD1, BATF, CBFB, MED25, HEXD, TBC1D5, PTBP3, FAM169A, ATXN2, AKAP11, PPP4C, TFRC, TOP2A, IBTK, TASOR2, NUP98, CEP128, CD200R1, RTN3, RERE, SEC24B, EPHA7, THRAP3, ARK2C, SPG11, R3HCC1L, MYO1D, NF1, RPL8, IGF1R, E4F1, ZNF280D, BICDL1, ASXL1, VPS52, AUTS2, ABCB10, EPB41, RFX7, PCED1B, CFAP58, TAX1BP1, BANK1, SFT2D1, ZNF562, GIGYF1, PHC3, HBS1L, PGBD1, ZC3H13, U2SURP, YBX1, CLCN3, TACC1, STK38, CACUL1, DNMT1, PGS1, ICAM1, HRAS, STAT5B, PARPBP, SIRPG, C1orf56, SENP3, ELMOD2, SQSTM1, DCAF1, RBM33, GBF1, TRAPPC11, BTBD7, RNF157, CSNK1D, MND1, HNRNPA2B1, LRBA, IL12RB1, CIMIP2A, PHKB, PLEKHA1, PPP6R3, ASCC1, VAV3, SRP68, ZNF276, UBE2I, GON4L, TAOK3, PSMD13, GRTP1, AP2A1, GYS1, SF3B2, FAHD1, GOLPH3L, ITK, RALYL, NSD2, MFSD11, FNDC3B, CHAF1A, VPS45, LEMD3, KRT28, ELAPOR2, WAC, RNF40, UBE2D3, CD163L1, SLC52A1, C2orf42, MORF4L1, FOXK2, BICRA, IMPG2, SMAD2, GLS, PHF3, RCAN3, ELK3, BTBD10, CCP110, RNPS1, SLC6A16, PLD3, ZC3H4, LDAH, MAP3K3, RPS6KB1, USP25, ZKSCAN8, MROH1, SMG7, FGD3, EML2, KRT76, HLA-DPA1, RNF43, SERINC5, CAST, FAM234A, NAA25, AZI2, ARHGAP15, MAPRE1, MIGA2, ZNF827, DNAH7, MMACHC, R3HDM2, USH2A, TSNAX, TEN1, PHF14, STARD3NL, ANKFY1, STAM, STX5, SRCAP, EHMT1, ANKRD13D, BLTP3A, ITGA1, CUL9, APBA3, WDR7, SEC16A, APOL1, FOXP1, SAE1, SCYL1, TAF4B, NCOA2, KIAA0319L, SRRM1, BLTP2, IL6R, ABI2, DCC, GDI2, PARP10, HEATR5B, VMP1, WWOX, FANCA, VSIG1, MDC1, AKAP10, ESYT2, PIBF1, EDF1, AGRN, ZC3H8, BAZ1A, THSD7B, CABLES2, VEZT, TLE4, NMRK1, PPP1R21, MYO9B, EZH2, ZNF431, PDXDC1, MAP4K4, OGT, METTL5, ABHD16A, NCOR1, LCK, PPP6R1, SUPT3H, TMEM26, NFATC2, WNK1, DLG1, ATP2C1, HDDC2, ZNF331, SHANK2, NDUFS1, DOCK9, SMYD4, NUMB, ADGRE5, FAM3D, SYNGR3, PRR12, MANEA, IKZF3, RETREG1, SAMSN1, HELZ, ITPKB, THAP12, SMC6, UBE2E3, ARMH3, TBC1D20, BLTP1, KIR3DL1, CAPN1, AFF4, MYT1L, FYCO1, SLC44A1, POLR2E, PTPRA, CLEC16A, DIP2A, METTL25, UBN2, GRAMD2B, SNRPC, FARSA, ANKS1B, AFDN, ABCC1, TET2, CKAP5, RAB11B, SNRNP70, METTL16, WASL, MON1A, RNF169, ZNF709, FUT8, VIM, FBXL12, GPATCH8, AFF1, SLC9A7, PHLDB3, CPED1, EIF4G3, ZMYM5, CPD, C13orf42, UBE2G1, SUZ12, ADARB1, SLC44A2, MECP2, ETS1, CD4, CLSTN1, CCDC57, DNM2, GK, NAV3, ATF7IP2, POLR2G, DHX15, ILF3, KLHL28, CTNNA1, MX2, ZFP30, TTC39C, VPS13B, ERC1, KDM2A, STXBP5, MEAK7, C2CD3, CDC42SE2, ZNF45, NAMPT, PLEKHA7, ERCC1, ZC3H7A, POLR1H, ITGB7, GSAP, EPHA4, TUT4, REEP5, PPP6C, ARID1A, PPP1CA, SART1, HNRNPC, CBLB, NSD1, RIC1, VCF1, OBSCN, BTRC

Column: elife-34655-data1.xlsx-RLIC_3_donors-gene_symbol
Caption: can be found as a source data file linked to this manuscript (Integration Sites **Source data 1**)  Integration Sites - Source Data: List of integration sites for each donor and each population
Genes (62): RANBP2, RASSF5, SEMA6D, RNF121, ABHD11, MED13, HIPK2, MECP2, UBAC2, SLC14A1, UBE2G1, TP53, WDR82, TNRC6B, TOGARAM2, KMT2E, EML2, TRIM56, ZNF583, SLC12A8, TP63, FBXO8, ZNF160, RGS7, NFATC3, MLLT1, ZNF185, RNF10, KDM5C, VSTM2B, CSGALNACT1, AGO3, PLIN3, TLE1, DPP6, AAK1, ZNF10, PTBP1, ABAT, FOXK2, PRKAR2A, COL25A1, SKAP1, SLC10A7, POU2F2, RAP1A, DENND4A, RNF157, PPP1R3A, FAM3A, MYH9, GCDH, ADAR, ZNF141, PLXNC1, ARHGEF18, GLE1, PARD3B, TBC1D31, ZNF804A, DYNC2H1, KLC1

Column: elife-34655-data1.xlsx-RLIC_3_donors-ensembl_accession
Caption: can be found as a source data file linked to this manuscript (Integration Sites **Source data 1**)  Integration Sites - Source Data: List of integration sites for each donor and each population
Genes (65): MARCHF2, ABHD11, NFATC3, ZNF141, PLIN3, TNRC6B, RAP1A, RANBP2, FOXK2, EML2, CROCC2, COL25A1, ZNF160, GLE1, AAK1, SEMA6D, MYH9, DYNC2H1, RNF10, VSTM2B, MED13, PRKAR2A, ZNF10, SKAP1, PLPPR1, SLC10A7, ARHGEF18, TP53, MLLT1, ZNF185, ABAT, GCDH, POU2F2, PPP1R3A, ZNF804A, RNF121, PARD3B, TOGARAM2, TBC1D31, ZNF583, FAM3A, RNF157, KDM5C, UBE2G1, TLE1, SLC12A8, ADAR, CSGALNACT1, PTBP1, DPP6, SLC14A1, DENND4A, MECP2, PLXNC1, SEPTIN9, AGO3, UBAC2, KMT2E, RGS7, KLC1, FBXO8, TRIM56, WDR82, HIPK2, TP63

Column: elife-34655-data1.xlsx-NRLIC_3_donors-gene_symbol
Caption: can be found as a source data file linked to this manuscript (Integration Sites **Source data 1**)  Integration Sites - Source Data: List of integration sites for each donor and each population
Genes (343): C1orf50, LSAMP, TONSL, TAMALIN, RCN1, FYTTD1, UGGT2, THADA, PFKM, HLA-DMA, NDOR1, SDK1, CHRNA7, TBCD, CPQ, OXNAD1, DPYD, USP19, DGKI, SPAG9, FERMT2, KAT2A, FH, PTPN2, TAFA2, EPHX2, MTPN, LRRC8B, GALNTL6, RTEL1, RIPK1, TRAPPC12, ZFPM2, ARHGEF2, ASCC3, PLXNC1, EEFSEC, SH3TC2, PCLO, TADA2A, PHLPP1, SLC35E3, JPT1, ERVMER34-1, MAML2, NAV3, APTX, DCUN1D2, MAP4K1, SCAF11, KLHL11, TAFA5, TNK2, MAP3K7CL, CNGB3, ITFG2, TBC1D12, RNF32, SLC12A3, TMEM223, GRIK2, GTF2IRD1, LUZP2, FOXK2, NFASC, SNRNP25, FSD1, RNF157, PRKG1, KCNQ1, DPP3, NARS2, SCYL2, XYLT1, TRIR, PDZRN4, EPHB1, POLD1, OPA3, HLCS, VWA5B1, RAD21L1, SBNO2, ADGRG6, MUSK, GDA, DNAH5, GRIK4, NT5C3A, IGFBP2, DDX60, PIP5K1A, TTC6, PRKAR2B, AHR, FARS2, VPS13B, BCLAF1, CLNK, CHUK, SGMS1, DOHH, PDE4D, STON1-GTF2A1L, ROCK1, POGZ, DHX8, CCDC85A, AHDC1, ABCB1, QKI, ZBTB11, STIM1, SCN4B, MAN2B2, VNN2, DPH6, PRR12, CASP8, CTBP2, FYN, GCNA, IER3IP1, SNX24, TCERG1L, CHRM3, SLC10A6, C2CD3, HOPX, PARP1, XPNPEP3, TAX1BP1, DLG5, KCTD8, STARD13, TGM4, UBE3B, ARHGAP42, PREX1, CHURC1-FNTB, SMG6, FREM1, ZNF48, POU2F2, PRPF38A, ACAD9, KYNU, RABEP1, SUPT3H, CSGALNACT1, RORA, RPTOR, ASIC2, RAB2A, TG, ST7, PPP6R1, PRPF31, PPWD1, PDE8B, EPHA6, MROH7, CCL7, HPSE2, NAV2, GARNL3, GPATCH8, IQGAP2, CENPE, HNRNPUL1, ZNF395, DTNA, SIM1, E2F7, ATG12, UBASH3B, SH2D4B, GFRA1, MGAT4A, SYNM, MYO16, SLC1A2, EMSY, MTAP, MARF1, ADAM29, VPS8, PARM1, ITGAL, CDH18, TMC1, BCOR, CACUL1, ELK3, ASTN2, RNPS1, ACBD7, SLC8A3, TCF7L2, ADGRL3, PID1, ARHGEF6, SORT1, PRKCB, MAMLD1, TP63, LPCAT3, TMEM35A, RASGRF2, INSR, DENND2B, CNTNAP2, RIF1, CFAP161, LMNB2, NEK1, SLC20A1, RPA1, FRMD6, EGLN1, FAM163A, CLINT1, RSPO4, HYCC1, TTC13, SMARCA2, RNF5, SFMBT2, PPP4R3A, C10orf90, RPTN, YPEL2, LRMDA, NPRL3, COX10, SGPL1, CHKA, SNX9, ZNF415, TTC17, ZNF778, SEC24A, SUPT5H, GCC2, PBX1, LDLRAD3, CYP2C9, GART, TAB2, PKN3, SORCS2, CAMTA1, PIBF1, ZNF831, TRABD, NAA35, DNAJC6, COL22A1, NRG1, SLC22A23, ATP9A, DOCK1, ASCC1, SCN2B, GOLGB1, CACNA2D1, ARHGAP17, PLXNA4, SMAD6, XKR6, PRPF3, TMEM143, NMT1, PECR, IL6R, CEP135, TBC1D5, FOXJ3, AMMECR1, DLG2, SH3KBP1, YWHAE, TRIM67, EFR3B, SLC9A9, KDM2A, ZNF519, VSTM5, HS3ST3A1, C6, WARS2, MCHR2, TCAIM, INTS6, DOK5, ARID1B, KCNG1, PTGIR, PLS3, MRPL22, RBM39, PERM1, BICC1, MED13, SLC25A21, PEPD, CAV3, FNDC3B, REV3L, SACS, CDK13, SPSB4, ERI1, PCSK5, TRIM44, CSNK1G3, PLSCR3, RNF26, MYH10, PTPDC1, EHBP1L1, TTLL11, RBM15B, SNRK, DTNB, PXDN, MAGI2, TLR1, CCDC186, SHANK2, FAM174B, PACSIN2, PRORP, B4GALNT4, LIPA, RRM2, TMPRSS3, CSMD1, PPM1H, WDR64, MX2, CPB2, PTPRD

Column: elife-34655-data1.xlsx-NRLIC_3_donors-ensembl_accession
Caption: can be found as a source data file linked to this manuscript (Integration Sites **Source data 1**)  Integration Sites - Source Data: List of integration sites for each donor and each population
Genes (340): SLC8A3, SNX9, FOXJ3, TGM4, THADA, XPNPEP3, IER3IP1, MX2, MYH10, NT5C3A, DPYD, ERI1, WDR64, OXNAD1, SMARCA2, CSNK1G3, GART, SCN4B, LIPA, JPT1, UBASH3B, DNAJC6, PHLPP1, UGGT2, FSD1, PPM1H, PFKM, CHURC1-FNTB, PERM1, DDX60, TLR1, SLC10A6, DCUN1D2, DOCK1, DLG2, TTC6, TTC13, E2F7, ASIC2, SUPT5H, FAM174B, FYTTD1, CFAP161, PTPN2, CTBP2, KCNQ1, ASCC1, TMEM35A, GDA, PPP6R1, DHX8, ERVMER34-1, EMSY, LDLRAD3, INSR, SMG6, DENND2B, SHANK2, ATG12, SYNM, CCDC85A, CLNK, EPHB1, C1orf50, NAA35, REV3L, TAB2, ST7, MAGI2, ADGRG6, PTPRD, SGMS1, CPQ, HLCS, GRIK4, CSMD1, ZNF48, CASP8, PBX1, ZBTB11, SLC25A21, ZNF519, SDK1, RNF157, HNRNPUL1, C2CD3, FAM163A, PRKCB, AHR, NRG1, GRIK2, SNRNP25, YPEL2, DTNA, MCHR2, MTAP, SFMBT2, SYNJ2BP-COX16, DPH6, ELK3, HYCC1, PPWD1, SNX24, MGAT4A, B4GALNT4, POLD1, ADGRL3, SLC20A1, ARHGAP17, KDM2A, HPSE2, ZNF831, PTPDC1, SCN2B, PARP1, PECR, SH2D4B, TRABD, VNN2, QKI, ASTN2, MED13, MAP3K7CL, EPHX2, ZFPM2, RORA, FRMD6, UMAD1, RIPK1, DGKI, GPATCH8, SPSB4, ABCB1, IGFBP2, SORT1, PRPF3, HLA-DMA, ACBD7, CHKA, VWA5B1, INTS6, NAV3, SEC24A, FERMT2, LMNB2, COL22A1, RNF32, AHDC1, CEP135, PRR12, APTX, KLHL11, EFR3B, OPA3, ARHGAP42, LPCAT3, PRPF38A, TAFA2, PLXNC1, ARHGEF2, YWHAE, EEFSEC, RPA1, IQGAP2, SORCS2, TCAIM, FARS2, RNPS1, CYP2C9, TONSL, FOXK2, CHRM3, JPT2, IL6R, DLG5, TCF7L2, PDE4D, RPTN, LRRC8B, XKR6, TBC1D12, TAMALIN, KCTD8, PCSK5, NEK1, TMC1, RNF26, FYN, ARHGEF6, CAV3, KYNU, ATP9A, CHUK, FH, ARID1B, RABEP1, CDK13, TAFA5, SPAG9, PRPF31, TNK2, PARM1, TAX1BP1, RAB2A, FNDC3B, POU2F2, SMAD6, PACSIN2, UBE3B, ASCC3, ITFG2, CENPE, RTEL1, TBCD, PXDN, C10orf90, POGZ, NDOR1, PLS3, SLC22A23, BICC1, PRKAR2B, CCDC186, NFASC, SACS, MAP4K1, PRORP, MYO16, CAMTA1, MAN2B2, GOLGB1, MROH7, EPHA6, CACUL1, SH3KBP1, ZNF415, CNTNAP2, PIP5K1A, RIF1, RBM39, PLSCR3, GFRA1, PIBF1, RSPO4, TMEM143, DOHH, DTNB, PRKG1, EHBP1L1, SLC35E3, AMMECR1, SIM1, ADAM29, SGPL1, VPS8, PKN3, CSGALNACT1, GTF2IRD1, SCAF11, TTC17, RNF5, DPP3, RPTOR, CDH18, KCNG1, NPRL3, VSTM5, DNAH5, MTPN, TCERG1L, BCLAF1, TRIM67, KAT2A, LSAMP, SLC12A3, VPS13B, TRAPPC12, MAMLD1, RAD21L1, MAML2, HOPX, PEPD, LRMDA, BCOR, STON1-GTF2A1L, TBC1D5, GCNA, PPP4R3A, MRPL22, GARNL3, SLC9A9, SBNO2, RASGRF2, LUZP2, CACNA2D1, TRIR, TMEM223, GCC2, SNRK, SH3TC2, SLC1A2, ZNF778, CNGB3, TTLL11, NMT1, CPB2, PTGIR, COX10, C6, NAV2, TP63, CLINT1, SCYL2, STIM1, ZNF395, TG, WARS2, XYLT1, EGLN1, PID1, PLXNA4, TRIM44, DOK5, RCN1, MUSK, SUPT3H, PCLO, CHRNA7, MARF1, CCL7, ACAD9, NARS2, PDZRN4, PDE8B, TMPRSS3, ITGAL, FREM1, HS3ST3A1, ROCK1, USP19
